Paper: PMC6102167
Gene lists read by software from the paper's tables and supplementary files (Rummagene). Names were converted to human gene symbols, whatever the organism studied; row order is not kept.

Column: 13321_2018_297_MOESM2_ESM.xlsx-Supplemental_Table_2_Targets_of-HGNC_Symbol
Caption: have pChEMBL values within a reasonable range of Abl, PDGFRA, and PDFGRB (Additional file **2**)  Additional file 2: Supplemental Table 2. Targets of imatinib in the Drug–Target Explorer Database. Related to Table 2
Genes (57): DDR1, CA5B, CA12, GRB2, LYN, PIP4K2C, EGFR, CSNK2A3, CA4, TBXAS1, BCR, DDR2, CSNK2A1, CSNK2B, EIF3J, CA6, PLK4, SLC22A2, CDK19, CLK1, FRK, MAPK9, EPHA8, PDGFRB, STK17A, CSNK2A2, CA9, MAPK8, BRAF, NQO2, SLC47A2, MAP3K20, TNNI3K, GAK, FGR, FYN, LCK, MELK, CA3, CLK4, INPPL1, KIT, CSF1R, BLK, ABL2, ABCB1, RAF1, CA1, MAPK10, CA7, SLC47A1, CA14, NTRK1, PDGFRA, ABCG2, ABL1, CA2

Column: 13321_2018_297_MOESM5_ESM.xlsx-Supp_Table_5_Multi-kinase_inhib-hugo_gene
Caption: the genetic disease neurofibromatosis type 2 (NF2) [39]. They found that pharmacologic (LIMK1/2 inhibitor BMS-**5**)  Additional file 5: Supplemental Table 5. Identification of multi-kinase-targeting molecules for NF2. A query of the database for molecules that target several kinases of interest in NF2 (AURKA, LIMK1/2, PTK2/2B) identified 3 polypharmacologic compounds. Related to Fig. 2
Genes (5): PTK2, PTK2B, LIMK2, AURKA, LIMK1

Column: 13321_2018_Article_297.nxml--HGNC_symbol
Caption: database showed that this molecule not only binds PAK1 (mean pChEMBL = 7.79, Table **4**)  Targets of G-5555 found in the Drug–Target Explorer DatabasePAK1PAK2LCKMAP4K5SIK2STK24STK25STK26PAK3
Genes (9): LCK, MAP4K5, PAK3, PAK2, SIK2, STK26, STK25, PAK1, STK24

Column: 13321_2018_297_MOESM1_ESM.xlsx-Supplemental_Table_1_Targets_of-HGNC_Symbol
Caption: to find potential off-targets of a novel molecule, we queried the Drug–Target Explorer for C2**1**  Additional file 1: Supplemental Table 1. Targets of C21-like compounds in the Drug–Target Explorer Database. Related to Fig. 2
Genes (15): PTK2, PRKD2, NEK3, CAMKK2, BRDT, PHKG2, CSNK1E, PIP4K2C, GAK, PLK2, PDXK, FECH, PLK3, BRD4, PLK1
